Paper: PMC6332598
Source: Rummagene, which extracts columns of genes from supplementary tables. Genes are given as human symbols even where the study used another organism, and not in the table's order.

Column: 12935_2019_Article_733.nxml--Gene
Caption: and CSC profile of spheroid-forming tumor cells. The expression of six EMT-associated genes (CDH1, CDH**2**)  mRNA expression of EMT and CSC markers in 7 days old HNSCC tumor spheroids relative to cells cultured in 2DNANOGSOX2CD44CDH1CDH2FN1FOXC2TWISTVIM
Genes (9): SOX2, NANOG, VIM, CDH2, CD44, CDH1, FN1, TWIST1, FOXC2
